Paper: PMC12790717 (part 2 of 2)
Gene lists read by software from the paper's tables and supplementary files (Rummagene). Names were converted to human gene symbols, whatever the organism studied; row order is not kept.

Column: mmc2.xlsx-R15_R16_Ab_-_R15_Ab-Gene
Genes (255): ABI1, ACTA1, ACTL6A, ADNP, AGL, ALB, ANXA2, ARG1, ARID1B, ATP5PO, AZGP1, BCL7A, BLMH, BRK1, BTF3L4, C11orf98, C1R, C9orf78, CALML5, CAPRIN1, CASP14, CAT, CBX1, CDC5L, CDSN, CHD2, CHD4, CHLSN, CHMP4B, CPA4, CRBN, CSNK2A1, CSNK2B, CSTA, CTSC, DACH1, DAXX, DDB1, DEK, DPF2, DSC1, DSC3, DSG1, DSP, DYNLL1, DYNLL2, DYNLT1, EIF2S2, ELOB, ELOC, EPB41L5, ERH, EWSR1, FABP5, FAU, FBL, FHL1, FHL3, FLG2, FLNB, FLNC, GAR1, GGCT, GIPC1, GIPC2, GPRIN1, GRN, GSDMA, H1-0, H1-1, H1-10, H1-4, H1-5, H2AC21, H2BC26, H4C16, HAL, HDAC2, HDGFL3, HMGA1, HMGA2, HMGCL, HMGN1, HNRNPUL2, HP1BP3, HRG, HRNR, HSPA5, HSPB1, JUP, KATNB1, KCTD1, KCTD15, KDM5C, KNOP1, KPLCE, KPNA3, KPNA4, KRT1, KRT10, KRT14, KRT16, KRT17, KRT2, KRT23, KRT5, KRT6B, KRT72, KRT78, KRT80, KRT9, LBR, LCN1, LGALS7B, LLGL1, LSM2, LTF, LYAR, LYZ, MACROH2A2, MAP1LC3A, MECP2, MORC4, MRPL12, MYH10, MYH9, MYL6, MYL6B, MYL9, MYO6, NHP2, NOP10, NOP56, NOP58, NOS1AP, NOVA2, PARK7, PARP1, PCMTD1, PHF2, PHF6, PIP, PKP1, PLG, POF1B, POTEI, PPHLN1, PRDX1, PRPF3, PSMC1, PSMD14, PSMD2, QARS1, RAB1B, RABL6, RAD23B, RBBP4, RBMX, RPA3, RPL13, RPL14, RPL19, RPL21, RPL22, RPL23, RPL23A, RPL24, RPL26, RPL27, RPL27A, RPL28, RPL29, RPL31, RPL32, RPL35, RPL35A, RPL38, RPL4, RPL6, RPL7, RPLP1, RPLP2, RPS10, RPS11, RPS13, RPS14, RPS16, RPS17, RPS18, RPS19, RPS20, RPS23, RPS24, RPS25, RPS26, RPS3, RPS3A, RPS4X, RPS7, RPS8, RPS9, SBSN, SCGB2A1, SELENOH, SERPINA12, SERPINB12, SERPINB3, SMARCA4, SMARCB1, SMARCC1, SMARCC2, SMARCD1, SMARCD3, SMARCE1, SNRNP40, SNRPD2, SNRPF, SNU13, SON, SRP14, SRP72, SRP9, SRRM1, SS18, SS18L1, SSR4, SSRP1, STRBP, SYPL1, TASOR, TASOR2, TCOF1, TFAM, TGM1, TGM3, THRAP3, TJP1, TMOD3, TOP1, TP53BP1, TPM3, TPM4, TRIM21, TUBA4B, TUBB, TUBB4B, TXN, UBTF, VANGL2, WIPF2, XRCC5, ZFR, ZNF449, ZNF609, ZYX

Column: mmc3.xlsx-PARP1_Total_Unfiltered-Gene
Genes (855): A2M, ABHD12, ABI1, ABI2, ACADVL, ACAT1, ACOT9, ACTL6A, ACTN4, ACTR1A, ACTR3, ADD1, ADD2, AFP, AHCTF1, AHCY, AIMP1, ALB, ALDH2, ALDH3A2, ALDOA, ALYREF, ANP32A, ANXA2, AP2A2, AP2B1, AP2M1, AP2S1, APEX1, API5, APMAP, APOB, ARF4, ARG1, ARGLU1, ARL8A, ARPC2, ARPC4, ARPC5, ARPC5L, ARPP19, ATAD3A, ATP1A3, ATP1B1, ATP2A2, ATP5F1A, ATP5F1B, ATP5F1C, ATP5F1D, ATP5ME, ATP5MF, ATP5MG, ATP5MK, ATP5PB, ATP5PD, ATP5PF, ATP5PO, AZGP1, BACC1, BAIAP2, BANF1, BASP1, BAZ1B, BCAP31, BCAS2, BCL7A, BDH2, BLMH, BRD3, BRK1, BTF3, BTF3L4, BUB3, C11orf98, C1QBP, C3, CALML5, CALR, CALU, CAND1, CANX, CAP1, CAPRIN1, CAPZA1, CAPZA2, CAPZB, CASP14, CAT, CBX1, CBX3, CBX5, CBX8, CCAR2, CCDC124, CCT2, CCT3, CCT4, CCT5, CCT6A, CCT7, CCT8, CD2BP2, CDC42, CDC5L, CDC73, CDK1, CDK2AP1, CDK5RAP3, CDSN, CENPV, CEP170, CFL1, CGGBP1, CHAMP1, CHCHD1, CHD4, CHLSN, CHMP2A, CHMP4B, CHTOP, CIRBP, CKAP4, CKAP5, CKB, CLTA, CLTB, CLTC, CLU, CMAS, COL1A1, COPE, COPS8, CORO1C, COX5B, COX7A2, CPA4, CPSF6, CPSF7, CRBN, CRIP2, CRIPT, CRMP1, CS, CSE1L, CSTA, CSTF2, CTNNB1, CTNND1, CTSC, CTSD, CYB5R3, CYC1, CYCS, CYFIP1, DACH1, DARS1, DBN1, DCAKD, DCD, DCLK1, DCTN1, DCTN2, DCTN3, DCX, DDB1, DDOST, DDX1, DDX17, DDX21, DDX39B, DDX3X, DDX5, DDX6, DEK, DENR, DHCR24, DHX9, DIMT1, DKC1, DLAT, DLD, DLST, DNAJA1, DNAJB11, DNAJC19, DPM1, DPY30, DPYSL2, DPYSL3, DPYSL4, DPYSL5, DR1, DRAP1, DRG1, DSC1, DSC3, DSG1, DSP, DTD1, DYNC1H1, DYNC1I2, DYNC1LI1, DYNC1LI2, DYNLL1, DYNLL2, DYNLRB1, DYNLT1, EDF1, EDIL3, EEF1A2, EEF1B2, EEF1D, EEF1E1, EEF1G, EEF2, EFNB1, EFTUD2, EIF2B4, EIF2S1, EIF2S2, EIF2S3, EIF3E, EIF3F, EIF3G, EIF3H, EIF3I, EIF3J, EIF3K, EIF3L, EIF4A1, EIF5A, EIF5B, ELAVL1, ELOB, ELOC, ENO1, ENY2, EPB41L3, EPRS1, ERH, EWSR1, EZR, FABP5, FADS2, FAHD1, FARSA, FASN, FAU, FBL, FEN1, FHL1, FKBP3, FLG2, FLNA, FLNB, FLNC, FLOT1, FLOT2, FN1, FUBP1, FUS, G3BP1, GANAB, GAP43, GAPDH, GAR1, GDI2, GET3, GFAP, GGCT, GIPC1, GIPC2, GLUD1, GLYR1, GNAO1, GNB1, GNG2, GOT2, GRN, GSDMA, GSN, GSTP1, GTF2F1, GTF2F2, GTF2I, H1-0, H1-1, H1-10, H1-4, H1-5, H2AC21, H2BC26, H4C16, HACD3, HADHA, HADHB, HAL, HARS1, HAS1, HBA2, HCFC1, HDAC2, HDGF, HDGFL2, HDGFL3, HK1, HMGA1, HMGA2, HMGB1, HMGB2, HMGB3, HMGN1, HMGN2, HMGN4, HNRNPA0, HNRNPA1, HNRNPA2B1, HNRNPA3, HNRNPAB, HNRNPC, HNRNPD, HNRNPDL, HNRNPH3, HNRNPK, HNRNPL, HNRNPM, HNRNPR, HNRNPU, HP1BP3, HPX, HRNR, HSD17B10, HSD17B12, HSD17B4, HSDL1, HSP90AA1, HSP90AB1, HSP90B1, HSPA4, HSPA5, HSPA8, HSPA9, HSPB1, HSPD1, HSPE1, HTRA1, HYOU1, IARS1, IDH2, IGF2BP1, ILF2, ILF3, INA, IPO5, IQGAP1, ITGA2, ITIH2, ITIH4, JUP, KARS1, KDM1A, KHDRBS1, KHSRP, KIF2A, KIF5B, KLHDC10, KPLCE, KPNB1, KRT1, KRT10, KRT14, KRT16, KRT17, KRT18, KRT2, KRT5, KRT6A, KRT6B, KRT77, KRT78, KRT80, KRT9, LAMP1, LANCL1, LBR, LCN1, LDHA, LDHB, LETM1, LGALS7B, LIG3, LLPH, LMNA, LMNB1, LMNB2, LRRC59, LSM3, LTF, LYAR, LYZ, MACROH2A1, MACROH2A2, MAP1A, MAP1B, MAP1LC3A, MAP1S, MAP2, MAP4, MAPRE1, MAPT, MARCKS, MARCKSL1, MARK1, MARK2, MARK3, MATR3, MCM2, MCM3, MCM4, MCM5, MCM6, MCM7, MDH2, MECP2, MEST, MIF, MKI67, MOGS, MORF4L2, MPDU1, MPZ, MRPL12, MRPL13, MRPL14, MRPL19, MRPL27, MRPL34, MRPL41, MRPL43, MRPL44, MRPL45, MRPL46, MRPL49, MSH2, MSH6, MSN, MT-ATP6, MT-CO2, MTA1, MTA2, MTDH, MTHFD1, MYC, MYEF2, MYH10, MYH9, MYL6, MYL6B, MYO1B, MYO5A, MYO6, NAA50, NACA, NAP1L1, NAP1L4, NASP, NAT10, NCAM1, NCCRP1, NCKAP1, NDUFA13, NDUFA2, NDUFA5, NDUFA6, NDUFA7, NDUFA9, NDUFB10, NDUFB3, NDUFB4, NDUFS1, NDUFS3, NDUFS4, NDUFS5, NDUFS7, NDUFS8, NDUFV1, NDUFV2, NDUFV3, NES, NEURL4, NFIB, NIPSNAP1, NIPSNAP2, NME1, NOLC1, NONO, NOP56, NOP58, NPM1, NUCKS1, NUCLEOLIN, NUDT21, NUMA1, NUSAP1, P4HB, PA2G4, PABPC1, PABPN1, PAFAH1B2, PAICS, PAM16, PARP1, PCBP1, PCBP2, PCMT1, PDAP1, PDHB, PDIA3, PDIA4, PDIA6, PFKL, PFKM, PFN1, PGK1, PGRMC1, PHB1, PHB2, PHF5A, PHF6, PHGDH, PHIP, PIP, PKM, PKP1, PLPP3, PLRG1, POLDIP3, POLR2E, PPIA, PPIB, PPP1CA, PPP2R1A, PRDX1, PRDX2, PRKCSH, PRKDC, PRPF19, PRPF3, PRPF4, PRPF6, PRPF8, PRSS3, PSIP1, PSMA1, PSMA2, PSMA3, PSMA4, PSMA5, PSMA6, PSMA7, PSMB1, PSMB2, PSMB3, PSMB4, PSMB5, PSMB6, PSMB7, PSMC1, PSMC2, PSMC3, PSMC4, PSMC5, PSMC6, PSMD1, PSMD11, PSMD12, PSMD13, PSMD14, PSMD2, PSMD3, PSMD4, PSMD7, PSMD8, PSPC1, PTBP1, PTBP2, PTMS, PUF60, PYCR1, QARS1, QKI, RAB10, RAB18, RAB1A, RAB2A, RAC1, RACK1, RAD23B, RAI14, RALA, RALY, RAN, RARS1, RBBP4, RBBP5, RBM14, RBM39, RBMX, RCC1, RCC2, RCN1, RCN2, REEP2, RFC2, RFC4, RFC5, RNF2, RPA2, RPA3, RPL10, RPL10A, RPL11, RPL12, RPL13, RPL17, RPL18, RPL19, RPL21, RPL22, RPL23, RPL23A, RPL24, RPL26, RPL27, RPL27A, RPL28, RPL29, RPL3, RPL30, RPL31, RPL34, RPL35, RPL37A, RPL38, RPL4, RPL5, RPL6, RPL7, RPL7A, RPL8, RPLP0, RPLP1, RPLP2, RPN1, RPN2, RPS10, RPS11, RPS13, RPS14, RPS15, RPS15A, RPS16, RPS17, RPS18, RPS19, RPS2, RPS20, RPS23, RPS24, RPS25, RPS29, RPS3, RPS3A, RPS4X, RPS5, RPS6, RPS7, RPS8, RPS9, RSL1D1, RTCB, RTN1, RTN3, RTN4, RTRAF, RUVBL1, RUVBL2, S100A7, S100A8, S100A9, SAFB, SAP30BP, SARNP, SART1, SCCPDH, SCML2, SDHA, SEC11A, SELENOH, SEPTIN11, SEPTIN2, SEPTIN3, SEPTIN5, SEPTIN7, SEPTIN9, SERBP1, SERPINB12, SERPINB3, SERPINC1, SERPINF1, SERPINF2, SERPINH1, SET, SF1, SF3A1, SF3A2, SF3A3, SF3B1, SF3B2, SF3B3, SF3B4, SF3B6, SFPQ, SFXN1, SFXN3, SGPL1, SHMT2, SKP1, SLC1A3, SLC25A1, SLC25A11, SLC25A3, SLC25A4, SLC25A5, SLC25A6, SLIRP, SLK, SMARCA4, SMARCA5, SMARCB1, SMARCC1, SMARCC2, SMARCD1, SMARCE1, SMNDC1, SND1, SNRNP200, SNRNP40, SNRNP70, SNRPA, SNRPA1, SNRPB2, SNRPC, SNRPD1, SNRPD2, SNRPD3, SNRPE, SNRPF, SNU13, SPIN1, SPTAN1, SPTBN1, SRP14, SRP72, SRP9, SRSF1, SRSF3, SRSF7, SRSF9, SSB, SSBP1, SSBP3, SSR1, SSR4, SSRP1, STAG2, STMN1, SUB1, SUN2, SYNCRIP, SYT1, TARDBP, TCP1, TFAM, TFG, TGFBI, TGM1, TGM3, TIA1, TIMM13, TKTL2, TMED9, TMEM35A, TMEM43, TMPO, TNPO1, TOP1, TOP2B, TP53I11, TPI1, TPM1, TPM3, TRAP1, TRAPPC3, TRIM28, TRIR, TRMT10C, TSLIG3B, TUBA1A, TUBA4A, TUBA4B, TUBB, TUBB2A, TUBB2B, TUBB3, TUBB4B, TUFM, TUSC3, TXN, U2AF1, U2AF2, UBAP2L, UBE2N, UBTF, UQCRQ, USP39, VANGL2, VAPA, VCP, VDAC1, VDAC2, VDAC3, VIM, VPS35, VRK1, VTN, WBP11, WDR5, WDR82, XRCC1, XRCC5, XRCC6, YBX1, YWHAE, YWHAG, YWHAQ, YWHAZ, YY1, ZC2HC1A, ZNF207, ZNF346, ZNF350, ZNF706, ZNF787, ZYX

Column: mmc3.xlsx-PARP1_Ab_-_No_Ab-Gene
Genes (672): A2M, ABHD12, ABI1, ABI2, ACADVL, ACAT1, ACOT9, ACTL6A, ACTN4, ACTR1A, ACTR3, ADD1, AFP, AHCTF1, AHCY, AIMP1, ALB, ALDOA, ALYREF, ANP32A, ANXA2, AP2A2, AP2M1, AP2S1, APEX1, API5, APMAP, ARF4, ARG1, ARGLU1, ARL8A, ARPC2, ARPC4, ARPC5, ARPC5L, ARPP19, ATAD3A, ATP1A3, ATP1B1, ATP5F1A, ATP5F1B, ATP5F1C, ATP5F1D, ATP5ME, ATP5MF, ATP5MG, ATP5MK, ATP5PB, ATP5PD, ATP5PO, BACC1, BAIAP2, BANF1, BASP1, BCAP31, BCL7A, BLMH, BRD3, BRK1, BTF3, BTF3L4, BUB3, C11orf98, C1QBP, C3, CALML5, CALR, CALU, CAND1, CANX, CAP1, CAPRIN1, CAPZA2, CAPZB, CASP14, CAT, CBX1, CBX3, CBX5, CBX8, CCAR2, CCDC124, CCT2, CCT3, CCT4, CCT5, CCT6A, CCT7, CCT8, CD2BP2, CDC42, CDC5L, CDC73, CDK1, CDK5RAP3, CDSN, CENPV, CEP170, CFL1, CGGBP1, CHAMP1, CHCHD1, CHD4, CHLSN, CHMP2A, CHMP4B, CHTOP, CIRBP, CKAP4, CKAP5, CKB, CLTA, CLTB, CLTC, CLU, CMAS, COL1A1, COPS8, CORO1C, COX5B, CPA4, CPSF6, CPSF7, CRBN, CRIP2, CRIPT, CRMP1, CS, CSE1L, CSTA, CSTF2, CTNNB1, CTSC, CTSD, CYC1, CYFIP1, DACH1, DARS1, DCAKD, DCLK1, DCTN1, DCTN2, DCTN3, DCX, DDB1, DDOST, DDX1, DDX17, DDX21, DDX39B, DDX3X, DDX5, DDX6, DEK, DHX9, DLST, DNAJA1, DNAJC19, DPM1, DPY30, DPYSL2, DPYSL3, DPYSL4, DPYSL5, DRG1, DSC1, DYNC1I2, DYNC1LI1, DYNC1LI2, DYNLL1, DYNLL2, DYNLRB1, EDIL3, EEF1A2, EEF1B2, EEF1D, EEF1E1, EEF1G, EEF2, EFNB1, EFTUD2, EIF2B4, EIF2S1, EIF2S3, EIF3E, EIF3F, EIF3H, EIF3I, EIF3K, EIF4A1, EIF5B, ELOB, ELOC, ENO1, ENY2, EPRS1, ERH, EWSR1, EZR, FABP5, FARSA, FASN, FAU, FBL, FEN1, FHL1, FKBP3, FLG2, FLNA, FLNB, FLNC, FLOT1, FLOT2, FN1, FUBP1, FUS, G3BP1, GANAB, GAP43, GAPDH, GET3, GFAP, GLUD1, GLYR1, GNAO1, GNB1, GNG2, GOT2, GSDMA, GSN, GTF2F2, GTF2I, H1-0, H1-1, H1-10, H1-4, H1-5, H2AC21, H2BC26, H4C16, HADHA, HADHB, HAL, HARS1, HBA2, HCFC1, HDAC2, HDGF, HDGFL2, HDGFL3, HK1, HMGA1, HMGA2, HMGB2, HMGB3, HMGN4, HNRNPA0, HNRNPA1, HNRNPA2B1, HNRNPA3, HNRNPAB, HNRNPC, HNRNPD, HNRNPDL, HNRNPH3, HNRNPK, HNRNPL, HNRNPM, HNRNPR, HNRNPU, HP1BP3, HPX, HSD17B10, HSD17B4, HSP90AA1, HSP90AB1, HSP90B1, HSPA4, HSPA5, HSPA8, HSPB1, HSPD1, HTRA1, IARS1, IGF2BP1, ILF2, ILF3, INA, IQGAP1, ITGA2, ITIH2, ITIH4, KDM1A, KHDRBS1, KHSRP, KIF2A, KIF5B, KLHDC10, KPLCE, KRT1, KRT10, KRT18, KRT2, KRT77, KRT9, LANCL1, LBR, LCN1, LDHA, LDHB, LGALS7B, LIG3, LLPH, LMNA, LMNB1, LMNB2, LRRC59, LSM3, LYZ, MACROH2A1, MACROH2A2, MAP1B, MAP1LC3A, MAP1S, MAP2, MAP4, MAPT, MARCKS, MARCKSL1, MARK1, MARK2, MARK3, MATR3, MCM2, MCM3, MCM4, MCM5, MCM7, MDH2, MECP2, MEST, MIF, MKI67, MOGS, MORF4L2, MPDU1, MPZ, MRPL12, MRPL13, MRPL14, MRPL41, MRPL43, MRPL46, MRPL49, MSH2, MSH6, MT-ATP6, MT-CO2, MTA1, MTA2, MYC, NAA50, NAP1L1, NAT10, NCKAP1, NDUFA5, NDUFA6, NDUFA7, NDUFB10, NDUFS5, NDUFS8, NDUFV1, NES, NEURL4, NFIB, NIPSNAP2, NME1, NOLC1, NONO, NPM1, NUCLEOLIN, NUDT21, NUMA1, NUSAP1, P4HB, PA2G4, PABPN1, PAICS, PAM16, PARP1, PCBP1, PCBP2, PCMT1, PDIA3, PDIA4, PDIA6, PFKL, PFKM, PFN1, PGK1, PGRMC1, PHF5A, PHF6, PHGDH, PHIP, PKM, PLPP3, PLRG1, POLDIP3, PPP1CA, PRDX1, PRKCSH, PRKDC, PRPF19, PRPF3, PRPF4, PRPF8, PSIP1, PSMA1, PSMA3, PSMA4, PSMA5, PSMA6, PSMA7, PSMB1, PSMB3, PSMB4, PSMB7, PSMC1, PSMC2, PSMC3, PSMC4, PSMC5, PSMC6, PSMD1, PSMD11, PSMD12, PSMD13, PSMD14, PSMD2, PSMD3, PSMD4, PSMD7, PSMD8, PSPC1, PTBP1, PTBP2, PTMS, PUF60, PYCR1, QARS1, QKI, RAB10, RAB18, RAB1A, RAC1, RACK1, RAD23B, RAI14, RALA, RALY, RAN, RARS1, RBBP4, RBM14, RBM39, RBMX, RCC1, RCC2, RCN1, RCN2, REEP2, RFC2, RFC4, RFC5, RNF2, RPA2, RPL10, RPL10A, RPL11, RPL12, RPL13, RPL17, RPL19, RPL21, RPL22, RPL23, RPL23A, RPL24, RPL26, RPL27A, RPL29, RPL3, RPL30, RPL31, RPL34, RPL35, RPL37A, RPL38, RPL4, RPL5, RPL6, RPL7, RPL7A, RPL8, RPLP0, RPLP1, RPLP2, RPN1, RPN2, RPS10, RPS11, RPS13, RPS14, RPS15A, RPS16, RPS17, RPS19, RPS20, RPS25, RPS29, RPS3, RPS3A, RPS4X, RPS5, RPS6, RPS7, RPS8, RPS9, RSL1D1, RTCB, RTN1, RTN3, RTN4, RTRAF, RUVBL1, RUVBL2, S100A7, S100A8, S100A9, SAFB, SAP30BP, SARNP, SCCPDH, SCML2, SDHA, SELENOH, SEPTIN11, SEPTIN2, SEPTIN3, SEPTIN5, SEPTIN7, SEPTIN9, SERBP1, SERPINB3, SERPINC1, SERPINF1, SERPINF2, SERPINH1, SET, SF1, SF3A1, SF3A2, SF3A3, SF3B1, SF3B2, SF3B3, SF3B4, SFPQ, SFXN1, SHMT2, SKP1, SLC25A4, SLC25A5, SLIRP, SLK, SMARCA4, SMARCB1, SMARCE1, SMNDC1, SND1, SNRNP200, SNRNP40, SNRNP70, SNRPA, SNRPA1, SNRPB2, SNRPC, SNRPD1, SNRPD2, SNRPD3, SNRPE, SNRPF, SNU13, SPIN1, SPTAN1, SPTBN1, SRP14, SRP72, SRP9, SRSF1, SRSF3, SRSF7, SRSF9, SSB, SSBP1, SSBP3, SSR1, SSR4, SSRP1, STMN1, SUB1, SYNCRIP, SYT1, TARDBP, TCP1, TFAM, TFG, TGFBI, TGM1, TGM3, TIA1, TKTL2, TMED9, TMEM35A, TMEM43, TMPO, TNPO1, TOP1, TP53I11, TPI1, TPM3, TRAP1, TRIM28, TRIR, TRMT10C, TSLIG3B, TUBA1A, TUBA4A, TUBB, TUBB2A, TUBB2B, TUBB3, TUBB4B, TUSC3, TXN, U2AF1, U2AF2, UQCRQ, USP39, VAPA, VCP, VDAC1, VDAC3, VIM, VRK1, VTN, WBP11, WDR5, WDR82, XRCC1, XRCC5, XRCC6, YWHAE, YWHAG, YWHAZ, YY1, ZC2HC1A, ZNF207, ZNF346, ZNF787, ZYX
